Paper: PMC10558712
Gene lists read by software from the paper's tables and supplementary files (Rummagene). Names were converted to human gene symbols, whatever the organism studied; row order is not kept.

Column: mmc1.docx-0-Antigen
Caption: Supplementary tables and figure legends
Genes (13): B3GAT1, CCR7, CD14, CD19, CD27, CD28, CD33, CD4, CD8A, IL3RA, IL7R, NCAM1, NOC2L
